Paper: PMC12376581
Source: Rummagene, which extracts columns of genes from supplementary tables. Genes are given as human symbols even where the study used another organism, and not in the table's order.

Column: ADVS-12-e06339-s010.docx-1-Transmembrane_protein
Genes (33): ABCC1, ADAM10, APP, BSG, CD47, CD55, CD59, CD81, CD82, CD9, EPCAM, ERBB2, GNA11, GNA13, GNAI1, GNAI2, GNAI3, GNAO1, GNAQ, HLA-A, HLA-DRA, ITGA1, ITGA2, ITGA3, ITGA5, ITGA6, ITGB1, ITGB3, ITGB4, ITGB5, LAMP1, LAMP2, NT5E

Column: ADVS-12-e06339-s010.docx-2-Transmembrane_protein
Genes (51): ACTBL2, ACTL6A, ACTN1, ACTN4, ACTR10, ACTR1A, ACTR1B, ACTR2, ACTR3, ARF6, FLOT1, FLOT2, GAPDH, HSP90AA1, HSP90AB1, HSP90B1, HSPA13, HSPA14, HSPA4, HSPA4L, HSPA5, HSPA8, HSPA9, HSPB1, HSPBP1, HSPD1, HSPE1, HSPG2, HSPH1, IFT25, PDCD6IP, RHOA, SDCBP, TSG101, TUBA1C, TUBA4A, TUBB, TUBB1, TUBB2A, TUBB2B, TUBB3, TUBB4A, TUBB4B, TUBB6, TUBG1, TUBGCP2, TUBGCP3, TUBGCP5, TUBGCP6, VPS4A, VPS4B

Column: ADVS-12-e06339-s010.docx-3-Protein_list
Genes (66): ADAM10, ANP32E, AP1G1, AP2B1, AP2M1, AP2S1, AP3B1, AP3S1, ARCN1, ARF1, ARFGAP3, ARFGEF2, ARFIP1, ATP1A1, ATP6V1H, CLTA, CLTC, COPB1, COPB2, COPE, CTSC, DNM1L, DST, EGFR, ERGIC3, GBF1, IGF2R, KIF1B, KRT18, LAMP2, LMAN1, M6PR, MAPK1, NAPA, NAPG, OCRL, PPT1, RAB14, RAB2A, RAB5A, RAB9A, RPS6KA3, SCAMP1, SCAMP3, SCRN1, SEC22B, SEC24D, SEC31A, SNAP23, SNX2, SOD1, STAM, STX12, STX7, TMED10, TMED2, TMX1, TPD52, TSG101, USO1, VAMP3, VPS45, VPS4B, YIPF6, YKT6, ZW10
